Paper: PMC12270184
Gene lists read by software from the paper's tables and supplementary files (Rummagene). Names were converted to human gene symbols, whatever the organism studied; row order is not kept.

Column: pone.0327550.s011.docx-0-DLAT
Genes (7): DLD FDX1 GLRX5 HSPA1A LIAS PDHA1 PDHB
